Paper: PMC5132067
Gene lists read by software from the paper's tables and supplementary files (Rummagene). Names were converted to human gene symbols, whatever the organism studied; row order is not kept.

Column: CYTO-89-987.nxml--FITC
Caption: Specimens were processed as routine clinical bone marrow aspirates as previously described 3. Briefly, **1**  Monoclonal antibody combinationsCD11bCD38CD13CD33CD56CD117CD64CD123
Genes (6): CD14, CD19, CD36, CD38, CD7, FUT4

Column: CYTO-89-987.nxml--PE
Caption: Specimens were processed as routine clinical bone marrow aspirates as previously described 3. Briefly, **1**  Monoclonal antibody combinationsCD11bCD38CD13CD33CD56CD117CD64CD123
Genes (7): ANPEP, CD33, CD38, FCGR1A, IL3RA, KIT, NCAM1
